Paper: PMC11577664
Gene lists read by software from the paper's tables and supplementary files (Rummagene). Names were converted to human gene symbols, whatever the organism studied; row order is not kept.

Column: 12864_2024_11029_MOESM1_ESM.xlsx-S4_cand_windows_iHS-Unnamed_8
Genes (81): LARGE1 CAPN13 SIRPB1 BTC PCTP LPP ITPR2 DCN TMTC2 TMCC3 CACNA2D3 WDR19 POLE CNIH3 APLF PLD5 VAV2 GPR107 SMIM15 RGS7 ATP2B1 TNFRSF11A PPFIBP2 TDRD3 ABTB2 NMNAT2 NUP214 METTL15 AOX1 CUBN MVB12B SLC4A4 GUCY1A2 LTBP1 NAT10 RAPGEF1 H6PD GRID2 HMCN2 RAB40B PSEN2 GSE1 SLC10A2 PTPRT GALNT14 PLXDC2 NCF4 SLCO6A1 PSMB7 ITGB3 JMJD1C ZBTB16 TLL1 LRRIQ1 NSUN6 SV2B OR51G2 USH2A VWC2 TIA1 SVIL KCNK10 PLEKHG7 HHIPL2 FSTL4 PTPRQ ODAD2 STK40 PDZRN4 ASAP2 FRAS1 PRRX2 AK8 GPATCH2 GIMAP8 TICAM1 CEP83 CNTN1 EPHA5 PLPP7 FHIP1A

Column: 12864_2024_11029_MOESM1_ESM.xlsx-S10_outlier_diagnosticSNPs-Unnamed_1; 12864_2024_11029_MOESM1_ESM.xlsx-S15_outlier_genes-Unnamed_1
Genes (61): ACTBL2 C2CD3 TRIM26 EXO5 SNX21 VWA3A IL36RN DNLZ RNF207 FASTKD2 HDLBP NOP2 OGFRL1 CCR4 LNX1 HMCN2 ZNF684 SNAPC4 GPR75 FAM13A VPS54 CORIN CEP135 PPFIBP2 OSGEPL1 CARD9 MATN1 IBTK CHRNA6 NEIL2 PRSS12 LCORL TMEM232 TCF7L1 PPM1K PPP6R1 SGCB SUSD5 ZNF529 IL36B ITGA7 PLEKHB1 GPSM1 PRR33 TRIM8 ARRDC3 IL17RC URB1 MITF GBF1 ARHGAP15 GLI2 DNAJC14 BAZ2A PAM FAM184B NCAPG PAXIP1 DCAF16 LYSMD4 ZDHHC4

Column: 12864_2024_11029_MOESM1_ESM.xlsx-S10_outlier_diagnosticSNPs-Unnamed_2; 12864_2024_11029_MOESM1_ESM.xlsx-S15_outlier_genes-Unnamed_2
Genes (65): OSGEPL1 ZNF529 SGCB CCR4 PPFIBP2 SUSD5 NOP2 VWA3A PAM DNAJC14 MATN1 IBTK ZDHHC4 FASTKD2 CHRNA6 HDLBP MITF HMCN2 TRIM8 LCORL LNX1 DNLZ C2CD3 CARD9 PAXIP1 GPSM1 GBF1 URB1 IL17RC LYSMD4 TMEM232 GPR75 RNF207 SNAPC4 NCAPG ACTBL2 PPM1K VPS54 NEIL2 SVIP BAZ2A ITGA7 PRSS12 FAM13A ZNF684 MIA2 GZMA ARHGAP15 MUC2 CEP135 IL36RN OGFRL1 EXO5 PPP6R1 TRIM26 IL36B DCAF16 ARRDC3 TCF7L1 PRR33 FAM184B CORIN GLI2 PLEKHB1 SNX21

Column: 12864_2024_11029_MOESM1_ESM.xlsx-S11_nNnS-Unnamed_1
Genes (8): NCAPG NEIL2 IBTK DCAF16 PPFIBP2 FAM184B URB1 LCORL

Column: 12864_2024_11029_MOESM1_ESM.xlsx-S12_outlier_cand_cis_SNPs-Unnamed_7
Genes (36): SLC17A9 HERC5 OCIAD1 HERC3 ABCG2 NCAPG ATP10D PSMA7 HERC6 GINS1 PPM1K SPP1 MED28 FAM13A RPS21 LAMA5 IBSP ZNF214 LSM14B ARFGAP1 CABLES2 TCFL5 PPFIBP2 TXK LCORL CYB5R2 PKD2 PYURF FAM184B OVCH2 SIRPB1 COMMD8 SLAIN2 DCAF16 LAP3 NAP1L5

Column: 12864_2024_11029_MOESM1_ESM.xlsx-S12_outlier_cand_cis_SNPs-Unnamed_8
Genes (36): CYB5R2 SIRPB1 HERC6 LAMA5 PPFIBP2 ZNF214 TXK SPP1 RPS21 MED28 SLC17A9 DCAF16 OCIAD1 ATP10D PKD2 FAM184B LCORL CABLES2 COMMD8 GINS1 IBSP FAM13A OVCH2 ARFGAP1 ABCG2 HERC3 PIGY NAP1L5 PPM1K LSM14B HERC5 TCFL5 NCAPG SLAIN2 LAP3 PSMA7

Column: 12864_2024_11029_MOESM1_ESM.xlsx-S19_testsnps-Unnamed_6
Genes (5): FAM184B LCORL DCAF16 PPFIBP2 NCAPG
